Source: Rummagene, which extracts columns of genes from supplementary tables. Genes are given as human symbols even where the study used another organism, and not in the table's order.

Genes (32): CDK2, AKR1B1, HDAC3, FLT3, FPR1, HDAC6, IKBKB, HDAC2, GSK3B, GUSB, ABL1, CDK5, CXCR2, CDK4, TYR, CA9, CDK1, PRMT1, PDE4D, MAPK9, WDR5, PLA2G7, MAOA, TNKS, FASN, TNKS2, EGFR, ERBB2, CA2, MAOB, MYLK, CA1
Column: Table1.docx-0-Target_gene
Caption: Click here for additional data file

Paper: PMC9174573
